Paper: PMC6717561
Gene lists read by software from the paper's tables and supplementary files (Rummagene). Names were converted to human gene symbols, whatever the organism studied; row order is not kept.

Column: nihms-1532161.nxml--Target
Caption: single cell suspensions from tissues and PBMC were freshly stained with antibodies listed in **Table 3**  Antibodies list including fluorochromes, clones and distributorsCCR5CCR7CXCR3CXCR6CX3CR1CD3CD4CD8CD25CD38CD69CD45CD45RACD49ACD101CD103CD127HLA-DRPD-1GranzymeBHeliosIFN-gTNF-aIL-17IL-4TGF-bIL-2
Genes (17): CCR5, CCR7, CD101, CD38, CD4, CD69, CD8A, CX3CR1, CXCR3, CXCR6, IL17A, IL2, IL4, IL7R, ITGAE, PTPRC, TNF
